Paper: PMC9120899
Source: Rummagene, which extracts columns of genes from supplementary tables. Genes are given as human symbols even where the study used another organism, and not in the table's order.

Column: MOL2-16-2098.nxml--Gene_name
Caption: to the top 50 genes that are most often mutated in GBM [41, 42, 4**3**]  Frequencies of high‐impact mutations identified in GBM patients and in published cohorts. Column #1 lists the top 50 genes found to be mutated in GBM. Columns #2, #3, and #4 present data on glioblastoma from three major studies [44, 45, 46]. The percentage indicates the frequency of the mutationsTumourTP53IDH1PTENEGFRH3F3APIK3CAATRXNF1BRAFRB1TERTPIK3R1CHEK2PDGFRALRP1BSETD2STAG2HIF1AIRS4KMT2CMETAPCARERBB2FGFR2NOTCH1KITNRASRAF1CONE1JAK2ATMALKBRCA1BRCA2MAP2K2CCND2CDK6GATA3GNASHRASJAK3KRASSMAD4SMOSTK11TSC1AKT1ARAFCCND1FBXW7FGFR1MAPK3MLH1NTRK1NTRK3RIT1ROS1
Genes (57): GNAS, SMAD4, NOTCH1, RB1, NRAS, RAF1, BRAF, MLH1, FGFR2, APC, KMT2C, ROS1, NTRK1, TSC1, IDH1, H3-3A, ATM, LRP1B, FGFR1, MAPK3, STAG2, BRCA2, PIK3R1, STK11, MAP2K2, BRCA1, TERT, PDGFRA, HIF1A, PIK3CA, CCND2, IRS4, NTRK3, MET, EGFR, ARAF, SETD2, AR, ATRX, RIT1, TP53, PTEN, CCND1, ERBB2, SMO, CDK6, AKT1, JAK2, GATA3, CHEK2, KIT, FBXW7, ALK, NF1, JAK3, KRAS, HRAS
